Paper: PMC12841494
Gene lists read by software from the paper's tables and supplementary files (Rummagene). Names were converted to human gene symbols, whatever the organism studied; row order is not kept.

Column: ijms-27-00655.nxml-Table_1-Gene
Genes (14): ALDH1A1, CD44, GAPDH, KIT, KLF4, MMP2, MMP9, NANOG, POU5F1, PROM1, SNAI1, SNAI2, ZEB1, ZEB2
